Paper: PMC13734950
Gene lists read by software from the paper's tables and supplementary files (Rummagene). Names were converted to human gene symbols, whatever the organism studied; row order is not kept.

Column: mmc1.docx-0-SYMBOL
Genes (13): ATG101, ATG16L2, ATG4A, ATG4B, ATG5, ATG9B, DYNLL1, DYNLL2, GABARAP, PIK3R4, SPATA18, TAX1BP1, ULK2

Column: mmc1.docx-1-SYMBOL
Genes (30): ARSA, ARSB, ATP13A2, ATP6V0C, ATP6V0D1, ATP6V0E1, ATP6V1B2, ATP6V1D, ATP6V1E1, ATP6V1H, CLN3, CLN6, CTSA, CTSB, CTSC, FUCA1, GBA1, GLB1, GLMP, GNPTG, HEXB, HSPA8, IFI30, LAMP1, MAN2B1, NAGPA, PDCD6, SLC15A3, SLC17A5, SLC9A6

Column: mmc1.docx-2-SYMBOL
Genes (57): AP1B1, AP1G1, AP1M2, AP1S1, AP3B1, AP3D1, AP3S1, ARL8A, BLOC1S1, C9orf72, CHMP1A, CHMP2A, CHMP3, CHMP5, CHMP6, DCTN1, GGA2, GOSR1, HOOK1, HPS3, HPS5, KIF1A, KIF3B, KIF5B, NSF, PAFAH1B1, PDCD6IP, RAB10, RAB1A, RAB1B, RAB7A, SLC7A14, SNX19, SNX27, SNX3, SNX5, SORT1, TBC1D14, TBC1D5, TMC8, TRIM32, VAMP4, VAMP7, VAMP8, VPS16, VPS18, VPS26B, VPS26C, VPS33A, VPS37A, VPS4A, VPS4B, VPS52, VPS53, VTI1B, WASHC2C, YKT6

Column: mmc1.docx-3-SYMBOL
Genes (20): ATL3, BAG1, BAG3, CUL3, DNAJC13, FNBP1L, HSPA1A, HSPH1, KLF4, LAMTOR1, LAMTOR2, LAMTOR3, LAMTOR5, MTOR, PLIN3, PPARG, PPARGC1A, PRKAA1, STK4, ZNF704

Column: mmc4.xlsx-Table_S1-Table_S1_Transcripts_related_to_autophagy-lysosome_pathway
Genes (424): AKT1, AKT2, AKT3, AMBRA1, AP1B1, AP1G1, AP1G2, AP1M1, AP1M2, AP1S1, AP1S2, AP1S3, AP3B1, AP3B2, AP3D1, AP3M1, AP3M2, AP3S1, AP3S2, ARL8A, ARL8B, ARSA, ARSB, ASAH1, ATF4, ATG10, ATG101, ATG12, ATG13, ATG14, ATG16L1, ATG16L2, ATG2A, ATG2B, ATG3, ATG4A, ATG4B, ATG4C, ATG4D, ATG5, ATG7, ATG9A, ATG9B, ATL3, ATP13A2, ATP6AP1, ATP6AP2, ATP6V0A1, ATP6V0B, ATP6V0C, ATP6V0D1, ATP6V0D2, ATP6V0E1, ATP6V1A, ATP6V1B2, ATP6V1C1, ATP6V1D, ATP6V1E1, ATP6V1G1, ATP6V1H, BAG1, BAG3, BECN1, BHLHE40, BLOC1S1, BLOC1S3, BORCS5, BORCS6, BORCS7, BORCS8, C9orf72, CALCOCO1, CALCOCO2, CCZ1, CD63, CD68, CHMP1A, CHMP1B, CHMP2A, CHMP2B, CHMP3, CHMP4A, CHMP4B, CHMP5, CHMP6, CHMP7, CLCN3, CLCN5, CLCN6, CLCN7, CLIP1, CLN3, CLN5, CLN6, CLN8, CREB1, CREB3, CREBRF, CST3, CSTB, CTNS, CTSA, CTSB, CTSC, CTSD, CTSF, CTSK, CTSL, CTSZ, CUL3, DCTN1, DCTN2, DEPTOR, DNAJB1, DNAJB6, DNAJC10, DNAJC13, DNAJC19, DNM1L, DYNC1H1, DYNLL1, DYNLL2, EP300, EXOC4, EXOC5, FBXO32, FIS1, FLCN, FNBP1L, FNIP1, FNIP2, FOXM1, FOXO1, FOXO3, FOXO4, FUCA1, FYCO1, GAA, GABARAP, GABARAPL1, GABARAPL2, GABPA, GALC, GALNS, GBA1, GGA1, GGA2, GGA3, GLA, GLB1, GLMP, GNPTAB, GNPTG, GNS, GOSR1, GUSB, HEXA, HEXB, HIF1A, HOOK1, HOOK2, HOOK3, HPRT1, HPS1, HPS3, HPS5, HSP90AA1, HSP90AB1, HSPA1A, HSPA5, HSPA8, HSPH1, HYAL1, HYAL2, IDS, IFI30, IGF2R, IST1, KIF1A, KIF1B, KIF3A, KIF3B, KIF5B, KIFC1, KLF2, KLF4, LAMP1, LAMP2, LAMP3, LAMTOR1, LAMTOR2, LAMTOR3, LAMTOR4, LAMTOR5, LGALS8, LGALS9, LITAF, LYSET, M6PR, MAN2B1, MANBA, MAP1LC3B, MAPK1, MAPK8, MAPK8IP1, MAPK8IP2, MAPK8IP3, MCOLN1, MCOLN2, MCOLN3, MFF, MIEF1, MIEF2, MITF, MLST8, MTOR, NAGA, NAGLU, NAGPA, NBR1, NCOA4, NEU1, NEU3, NOD2, NPC1, NPC2, NR1D1, NR1D2, NRBF2, NSF, OPTN, PABPC1, PAFAH1B1, PDCD6, PDCD6IP, PDZD8, PIK3C3, PIK3R4, PLBD2, PLEKHM1, PLEKHM2, PLIN3, PPARG, PPARGC1A, PPARGC1B, PPP3CA, PPP3CB, PPP3R1, PPT1, PRKAA1, PRKAA2, PRKAG2, PSAP, RAB10, RAB11A, RAB11FIP1, RAB1A, RAB1B, RAB24, RAB27A, RAB27B, RAB2A, RAB32, RAB33B, RAB34, RAB39B, RAB3A, RAB3GAP1, RAB3GAP2, RAB43, RAB5A, RAB7A, RAB7B, RAB9A, RB1CC1, REEP1, RHEB, RILP, RPTOR, RRAGA, RRAGB, RRAGC, RRAGD, RTN3, RTN4, RUBCN, RUBCNL, SCARB2, SCPEP1, SEC22B, SGMS1, SGMS2, SGSH, SH3GLB1, SLC11A2, SLC15A3, SLC15A4, SLC17A5, SLC29A3, SLC36A1, SLC38A9, SLC46A3, SLC7A11, SLC7A14, SLC9A6, SLC9A7, SMAD2, SMAD3, SMAD4, SMCR8, SMPD1, SMPD3, SNAP23, SNAP29, SNX1, SNX10, SNX17, SNX18, SNX19, SNX2, SNX27, SNX3, SNX33, SNX4, SNX5, SNX6, SNX9, SORL1, SORT1, SPAG9, SPATA18, SPG11, SQSTM1, STAT3, STK11, STK11IP, STK4, STX17, STX7, STX8, SUMF1, SYT1, SYT11, SYT13, SYT7, TAX1BP1, TBC1D14, TBC1D5, TECPR1, TECPR2, TFE3, TFEB, TFEC, TMC6, TMC8, TMEM106B, TMEM175, TMEM192, TMEM9B, TOLLIP, TPCN1, TPCN2, TPP1, TRAK1, TRAK2, TRIM16, TRIM21, TRIM22, TRIM25, TRIM32, TRIM37, TRIM5, TSC2, UBQLN1, UBQLN2, ULK1, ULK2, ULK3, USE1, UVRAG, VAMP2, VAMP3, VAMP4, VAMP5, VAMP7, VAMP8, VAPB, VPS11, VPS16, VPS18, VPS26A, VPS26B, VPS26C, VPS28, VPS29, VPS33A, VPS35, VPS37A, VPS39, VPS41, VPS4A, VPS4B, VPS52, VPS53, VPS54, VPS8, VTI1A, VTI1B, WASHC1, WASHC2C, WDFY3, WDR45, WDR45B, WIPI1, WIPI2, YKT6, ZKSCAN3, ZKSCAN4, ZNF143, ZNF24, ZNF335, ZNF512, ZNF704, ZNF91
